Source: Rummagene, which extracts columns of genes from supplementary tables. Genes are given as human symbols even where the study used another organism, and not in the table's order.

Genes (15): CCL2, CCL5, CXCL10, IL10, IL13, IL15, IL17A, IL2, IL4, IL5, IL6, IL7, IL9, TNF, VEGFA
Column: 1472-6769-9-7.nxml--Unnamed_0
Caption: We used a Bio-Plex system™ by BIO-RAD, CA. [**1**]  Elements contained (pg/ml) in TSFZR75.30 examined by Bio-Plex arrayIL-2IL-4IL-6IL-8IL-10GM-CSFIFNγTNFIL-1βIL-5IL-7IL-12IL-13IL-17G-CSFMCP-1MIP-1βIL-1rαIL-9IL-15EotaxinFGF-basicIP-10MIP-1αPDGF-BBRANTESVEGF

Paper: PMC2787495
